Paper: PMC4477049
Source: Rummagene, which extracts columns of genes from supplementary tables. Genes are given as human symbols even where the study used another organism, and not in the table's order.

Column: BMRI2015-141485.nxml--Gene_symbol
Caption: manufacturer's protocol. Equine primers were selected for each target gene with Primer 3 software (**Table 1**)  Equine primer sequencesACTBIL10IL1RNIL1BIL6IL8MMP14MMP2MMP9TIMP2TNFA
Genes (11): IL1B IL1RN CXCL8 MMP9 TNF MMP2 TIMP2 IL10 MMP14 ACTB IL6
